Paper: PMC7647984 (part 1 of 6)
Gene lists read by software from the paper's tables and supplementary files (Rummagene). Names were converted to human gene symbols, whatever the organism studied; row order is not kept.

Column: 13238_2020_740_MOESM3_ESM.xlsx-Aorta-Gene_Symbol
Caption: Supplementary material 3 (XLSX 1701 kb)
Genes (287): OGN IVNS1ABP RGS9BP SPOP GLIS1 FOSB IFRD1 MYO18B GRK1 CCL7 COL1A1 MGAT3 RND3 PRRX2 TRAF5 DGKG LYNX1 SH3GL3 SPN RGS9 PCDH15 RBM24 ZCCHC12 ATP13A4 TBXA2R MLC1 CTNND2 LST1 EXTL1 GPC1 ACTC1 FHOD3 CTIF SACK1D FBXO40 NID2 ARSG TAFA1 FGA KCNF1 LILRA4 CBR3 MYH7 CHRDL2 SAMD14 LSMEM1 NPY1R CAP2 CUX2 HBB APCDD1 HEMGN SNTA1 TDRD9 CRABP2 ALDH3A1 WNT7B ADAMTS1 CRISPLD2 FILIP1L OXTR CYP19A1 LANCL3 EGR2 TGM5 DES MDGA1 CCN1 EPHA1 FGF12 TGFB2 MPPED2 GRHPR CAMKK1 STK17A CHAC1 ITGAV MATCAP2 EPB41L4B ADAM28 SLC27A6 PTGS1 PTHLH ZYX ENAM TSPAN8 PLA2G3 SUSD4 LRRC75B SMAD1 CHN1 NKAIN1 RCAN1 SERPINE1 PDLIM3 OSR1 GLDN LAMC3 S100A4 CD300E TMEM217 PLA2R1 SCARA3 FRMD7 HBEGF CDH10 ADRA1B KLHL41 TEX15 NECTIN1 DNAJB5 PARP3 CD300H PROC CSTA LEP CD52 TRPC4 HPSE2 DUSP15 ACTG2 ATP1A4 AVP CMTM5 IL37 SLC22A3 PRSS12 CA1 CDH7 C4orf54 LYNX1-SLURP2 THEM6 SMTNL2 IGSF21 UMOD DDO GPR161 MSANTD3-TMEFF1 SLC2A1 RHBDL3 ZNF774 PIF1 NGF SLC2A5 TRPC6 LIMA1 CNN1 CPQ DZANK1 GSTM1 CLDN11 PGPEP1L EGR3 RPE65 CCL26 NXPH3 NPAS4 SIGLEC12 WNT5B ZSCAN31 ALDH4A1 SOX9 RBFOX1 KRT14 CCDC83 FAM53B GNLY C16orf90 C3orf49 CLCF1 GNB5 RCOR2 ARSI CCDC27 NMNAT2 TGM2 ENPP1 BHMT2 PEG10 FEZ1 ACTA1 EMID1 ANKS1B MYH6 PRUNE2 SRF SLC38A5 TRIM60 GCNT1 PDLIM4 SLC22A17 GKN1 CYS1 RRM2 MYH11 CCR6 INPP5J EYA2 BTLA PROM1 CPO MXRA5 SLC6A9 ITGA5 ARID3B PDZRN3 DAPK2 TTC39A PPL TOX2 PHTF2 BAMBI BASP1 EPB42 SULF1 SEMA3C CCN2 CSMD1 NTN4 CRHR1 ADAMTS2 WEE1 DACH2 CPA4 MGAT4C FOXO6 SLC22A2 PTGDS HLA-DQB1 B3GALT2 HBM GLIPR1 CCDC185 PGM5 BABAM2 KLRD1 RLN2 CYP27C1 KIAA0408 ASB2 EHD4 ARL4D BICD1 ATP12A CFL2 DUSP5 CALCA TSPO2 TRAF1 LRRC17 RYR3 PLD4 GARNL3 PRKAG3 ACTRT3 NEDD9 RAB33A H1-8 P4HA2 LSR PANX1 NREP EGR1 TTPA VAV2 CASQ1 FAM187B NCMAP SMOC2 ZNF556 IL17B CDCP1 CHODL CLIP3 FSCN2 PNCK METTL21A SPHKAP TRIM45 FAM228A COL4A4 RNF115 P4HA3 ERRFI1 COL1A2 LCTL HOPX

Column: 13238_2020_740_MOESM3_ESM.xlsx-Aorta-Gene
Caption: Supplementary material 3 (XLSX 1701 kb)
Genes (284): IL17B KLRD1 CBR3 SOX9 BABAM2 ZCCHC12 ITGA5 TRAF1 NTN4 ATP12A CYS1 SRF COL1A1 NPAS4 TGM5 SEMA3C SLC6A9 ZYX ZSCAN31 PRRX2 KLHL41 CFL2 SACK1D GARNL3 DNAJB5 HBB LRRC17 PSAT1 CPO COL4A4 GRK1 WEE1 DGKG ZNF556 GLIPR1 BAMBI TEX15 RLN2 MYO18B MXRA5 PTGS1 P4HA2 PLA2R1 RNF115 RRM2 ASB2 CHRDL2 DES CDH7 THEM6 MGAT4C LILRA4 TTC39A CA1 RGS9BP ALDH3A1 MDGA1 BICD1 PPL PTHLH LSMEM1 MYH6 NID2 PLD4 CASQ1 SMOC2 RND3 GKN1 APCDD1 GSTM1 PDLIM4 LIMS1 DZANK1 TSPO2 FHOD3 BASP1 PIF1 CAP2 PLA2G3 FAM187B FGA ADAMTS2 TRAF5 RCAN1 LCTL CD300E SLC22A17 HBEGF ENPP1 IFRD1 LYNX1 EHD4 CCDC27 CTNND2 CYP27C1 SLURP2 EXTL1 RAB33A ARID3B IVNS1ABP NCS1 SLC22A2 SPOP UMOD RYR3 INPP5J CLDN11 TGFB2 S100A4 NXPH3 NCMAP TDRD9 PARP3 FAM53B PGPEP1L PROM1 ARSI SAMD14 TRPC6 KCNF1 METTL21A WNT5B CCN1 IGSF21 KIAA0408 C16orf90 ITGAV CTIF CPA4 NEDD9 EYA2 SERPINE1 EGR1 ADRA1B HEMGN H1-8 DACH2 TBXA2R PRKAG3 LAMC3 PNCK RBM24 BHMT2 CSTA DAPK2 STK17A PGM5 ACTA1 PROC ADAM28 CALCA SH3GL3 WNT7B FXYD7 SLC22A3 B3GALT2 MPPED2 NREP CLIP3 ACTRT3 SIGLEC12 P4HA3 GPR161 IL37 TTPA CDCP1 SMAD1 FBXO40 ARSG RPE65 OGN PDLIM3 LEP SLC2A1 LIMA1 CCDC83 LST1 TAFA1 MATCAP2 CCL7 CRISPLD2 TRIM45 ALDH4A1 PDZRN3 EGR2 KRT14 OXTR CPQ CD52 LSR PEG10 ANKS1B CLCF1 TSPAN8 C3orf49 ATP1A4 TOX2 DUSP5 DDO HBM MYH11 EGR3 CCDC185 PCDH15 EPB41L4B PRUNE2 EPB42 MYH7 SNTA1 CDH10 VAV2 ARL4D OSR1 ATP13A4 GNLY EMID1 ENAM COL1A2 BTLA PRSS12 CYP19A1 CHODL ACTG2 TGM2 HPSE2 TRIM60 LANCL3 FGF12 GCNT1 CCL26 CSMD1 CAMKK1 CCN2 GRHPR RBFOX1 SULF1 ADAMTS1 ZNF774 NMNAT2 NECTIN1 PHTF2 SPHKAP CUX2 SMTNL2 CCR6 CMTM5 NPY1R NKAIN1 GLDN SCARA3 CHN1 ACTC1 PTGDS CHAC1 HOPX FILIP1L MGAT3 RCOR2 ERRFI1 DUSP15 FOXO6 FSCN2 MLC1 FRMD7 FAM228A RGS9 GPC1 TRPC4 FEZ1 EPHA1 RHBDL3 FOSB PANX1 CNN1 SUSD4 GLIS1 GNB5 AVP SLC38A5 TMEM217 SLC27A6 CRABP2 SLC2A5 MSANTD3-TMEFF1

Column: 13238_2020_740_MOESM3_ESM.xlsx-Heart-Gene_Symbol
Caption: Supplementary material 3 (XLSX 1701 kb)
Genes (752): LGI1 COL11A2 ADCYAP1R1 NTRK2 NOS2 PTPRN2 CDHR1 MAST1 ST8SIA4 SLC25A35 ENPP2 GFAP NID2 PLEKHA7 GNAO1 PAQR9 AR AOC3 COL19A1 NKD1 TLX2 PPFIA2 PLP1 ACACA SLCO1A2 SIX1 PTGFR KLB CIDEA PIRT C2orf80 NINL NR2E3 NELL2 FOSB FOXD2 PHYHIP NAP1L3 HDX ZNF608 LIX1 MYBPH GLI1 AVIL SYN2 LINGO1 CASK REPS2 ABCA7 CDO1 VIP KCNJ3 ZNF385B CAMK1D CNTFR GDPD5 DZANK1 SDK1 PCDH15 ADAM22 GNG4 DLGAP1 ACAN CETP VAT1L LRRC3B SMARCA1 GABRG2 COL11A1 APOA2 CALY JAKMIP2 ADAM12 FBXO2 SOX10 HTR3A GPD2 MCF2L2 KCNA6 AKAIN1 ZEB2 SORCS1 CKAP2 TPBGL INSC PRDM1 SHOX2 NEFL HCN1 EXOC1L PLPPR4 DUSP10 RBP5 COL28A1 ZWILCH ENPP5 PRKAR2B MYL7 SERPIND1 EVC2 FBLL1 ST8SIA1 PHYHIPL PADI2 STMN2 GPC5 TSPAN18 JPH4 CHRDL1 GNG2 DYNLT5 DLG2 CPLX1 ALPK2 SEZ6L CNTN5 ANGPT2 MEOX1 UGT8 CAPN9 GPM6A PGCKA1 PTPRF DLGAP3 GPR153 TTLL7 MND1 UNC79 MYLK4 MT-ND6 APLP1 NPTX1 PI15 FMN2 ELAVL4 GSTM1 PLCH2 UNC13A LVRN CENPF NCAN PNMA2 ATL1 GLDN NGFR RESP18 ASPHD1 TBC1D8B DACH1 BMP3 SLC22A3 SLC38A4 P2RX6 IRF4 RPH3A PODXL2 CRTAC1 MDGA2 CGREF1 MTTP ACHE NAPB NEFH PAM DQX1 MEGF9 PACSIN1 CPNE9 NXPH2 TINCR EFR3B GLT1D1 MYH10 FRAS1 CDYL2 DPP4 GFRA2 NUDT11 ARMH4 MAL2 TAT GPR37L1 ADAMTS16 ARHGEF26 TNN DMXL2 PPM1E TOP2A EGR1 PXDN EPHA6 RIMS4 NGB KIF3C OXER1 BICD1 CGA GPRC5A SLITRK5 E2F8 JPH3 MACROD2 NRG1 GRIA2 THY1 GYG2 C1orf54 PCDH10 KIF21A PPP1R3C CLSTN3 ITIH3 KLHL32 FAM222A TSPAN7 CHRNA3 NSG2 ASPA IQGAP3 CTXN2 TMEM178B MBP PLCE1 CAPN5 CTNNA2 IL13RA2 PROK1 MAP1B VGF LDLR GRAP2 LRRC66 AJAP1 NPPA TMEM92 APBA2 RIMBP2 SGK2 MEGF10 TERB2 MGAT3 GDAP1 NOX1 ST8SIA3 FAIM2 NLGN4Y TM4SF4 ADAMTS20 PPP4R4 ASNS PTK2B GNAI1 ANGPTL1 DOCK11 ATP2B2 PSD ENPEP ABCD2 TMC3 MBOAT2 GRIK2 PLEKHB1 ST3GAL5 STEAP3 CFAP43 SLITRK6 GSG1L ATP2B3 ARHGAP40 PDYN MKI67 CNTN4 FAM163A KCNC2 DSCAM POU1F1 POLN STXBP5L FBXL16 FAM171B LUZP2 UCHL1 CD200 C14orf132 DPYSL3 ATR SNAP25 CASKIN1 LAMB4 SYT4 ADAMTS14 NEGR1 TAS2R1 DHRS2 SV2C KCNT2 DNAAF11 GJC3 BAALC MFAP3L FSTL5 MPZ ERICH3 SLC16A14 MLC1 ADD2 SCG3 CLIP2 GHSR TMEM163 ABAT ZFHX4 FAP SNCG KIF1A DDX25 SNAP91 ANKRD1 OGDHL CPLX2 ADCY2 FAM131B TAC1 MMP17 SULT4A1 DLX1 SCD SQLE CCL18 SH3BGRL2 ADORA1 TRO VCAN NEK11 CER1 AGL KNDC1 TLCD3B RAP1GAP SGCD ISLR2 ILDR2 DLEU7 KCNMA1 ATP10B CPNE5 USP44 GPM6B B3GAT1 GAP43 SLC60A2 TMEM200C DTL LRRTM3 ENO2 CAMK2N2 PLCB1 SEC14L2 PLEKHH1 RTN4R TMOD2 CDK14 TAGLN3 SCN9A PPP2R2B APBA1 CRYM CADM2 VIT DKK3 PPP3CA ERC2 CELF4 GARNL3 AK5 FITM2 KLK6 KCNA7 IDI1 HMX3 CDH19 DOC2B CRACD SCN2A CLIP3 GBP2 TMEM255A RNF180 HAL DHCR24 S100B CHAT KCNQ3 PHLDA1 MID1 ACTL6B SLC6A11 PRPH CNKSR2 MYO1B MAP6 CACNG7 GPR183 NTM SV2B ELOVL6 STARD13 CCN5 NOX5 ELAVL3 TMEM229B DNAH5 TLDC2 GAS2L3 PKNOX1 TENT5C KIRREL3 PRKG2 KCNH8 CYP46A1 ZNF365 SST ARPP21 CSMD2 RAG1 TNC ERBB3 VTCN1 SEZ6L2 TNIP3 ASIC2 EGR2 CPXM1 CCDC154 ALDH8A1 AFF2 SLC7A1 NRXN1 KIF5C KIF20A TP53I11 OMG ADAMTS7 MAP2 ELAVL2 IGSF1 MYT1L CNTN1 NPY5R GPSM1 SLIT3 ADGRL3 MT-ND5 AUTS2 OLFM3 CTXN1 BCAS1 SYT1 ANO3 SLC35G2 SHISA9 ARC XKR5 SYP C1QL1 ASPM CYP4X1 CA13 TF SEMA3C SH3RF3 NCOA7 VSNL1 EPHA4 CNIH2 CES1 MGST1 PHOX2B RUNDC3A SLC6A15 SBK2 PC NES ATP8A2 ASAP2 HACD2 SLC9A7 SEMA3D CAMKV COL3A1 LGALS12 LEP PLS1 IGSF11 KCNJ9 SAMHD1 LAMA1 ATRNL1 OLFM1 RDH12 CPXM2 NALCN TSPAN11 CNTN2 CHODL LRRC4B EGR3 NPPB KIF18B CHRM1 FSD1L GAL3ST3 NTRK1 ASCL1 MIPOL1 RTN1 CHGB RTN2 RNF128 ABCA10 ISL1 IRAK1BP1 ENTREP2 TTYH1 TMEM59L BCAN EML6 CADM3 FLRT1 CELSR3 KCNC4 TMEM132B RIMS3 TENM2 LRRC55 PLA2G7 ASPN PLAC8L1 MAPK8IP2 ADAMTS1 TSPAN8 OTUD7A PTPRR PABPC3 SNCA SHC4 HCN4 RGS7 SH2D4A ANPEP DPYSL5 SPRED3 GPC4 PCSK1N C4orf50 UNC5A INSYN2B GPD1 PMFBP1 CHD5 PAX6 L1CAM CNTNAP2 BANK1 ALCAM DPP6 DTX4 NAALADL2 RPRML MAPK10 CHDH PTCHD1 CCDC146 MYOC FLRT3 GRIK3 ACTG2 HAMP EEF1AKMT4-ECE2 SYT11 PRDM5 HAS3 PFKFB1 PLIN1 ST6GALNAC5 IGFN1 LRRC8C UNC80 NRSN1 CREG2 RBP4 CLSTN2 NRIP1 NRP2 KCNN2 LHFPL4 HMGCS1 STXBP4 SLC7A14 ACSM5 TTC9B ZFHX2 TOX RNF125 GPR173 FETUB TUBB3 AFF3 SC5D ZCCHC12 LMTK1 MAP2K6 HOXA5 DNM3 PDZK1 SLC18A3 HLA-DOB BMERB1 LRFN2 CPQ CBLN4 SCG5 BIRC5 STEAP2 MYO16 SCN3B MFSD6 NPTXR CCNA1 KCNJ5 NPY1R DNAJC6 GALNT5 ZWINT CEP85L ITGAV SLC7A10 TRARG1 NRCAM RIMS2 B4GALT6 EHD3 STMN4 ACVR1C SLC2A13 ZAR1 ATP11C SLC5A7 FAM78B TRPM8 EPB41L4B PTPRZ1 DIPK2A AGBL4 CELF3 PLCD4 PTPRN FOXO6 KCNA5 TRIM55 NR2F1 GJA3 NECAB1 TMC5 RAB39B PLD5 PLPPR5 EFCAB6 FFAR4 SPATS2L MESP1 OLFML2B PRMT8 SNX10 ADIPOQ ERMN CFAP74 FOXD3 GPAM TMEM130 ABHD1 NWD2 CHRNB2 MYBPHL PHGDH CHL1 SYT17 BSN GABRB3 SNCB TSHR GABBR2 LCTL CELSR2 SLC4A10 IGSF10 SLC10A4 CRMP1 LRRC4C RELN KLHL5 LXN CNTN3 ATCAY CHRM4 HEPACAM IGDCC3 FASN TNR PHEX PMP2 TMT1B GPR61 SHISA6 PAPOLB CHRNA1 NEFM DCAF12L1 GABRB1 RWDD2A LRRTM1 KIF5A CDH7 LRRC8B NTRK3 DACH2 DYNC1I1 RAB3C PCBP3 PCK1 LONRF2 HLA-DQB1 MANEAL CDH8 TMSB15A PLEKHA6 SLC9A1 IGF1 LMO3 VSTM2L CAPN6 APEX2 ARHGAP28 ST6GAL2 MESP2 RGS22 ZNF536 CUBN CLDN19 GDAP1L1 DGAT2 ADCY8

Column: 13238_2020_740_MOESM3_ESM.xlsx-Heart-Gene
Caption: Supplementary material 3 (XLSX 1701 kb)
Genes (740): MPZ SYP CHD5 GPR37L1 TOX NPTX1 KIF1A ZNF385B ASPM ALCAM ACSM5 SV2B SNAP25 SDK1 LXN HACD2 TNIP3 CAPN5 CAPN9 OGDHL ABHD1 TOP2A TSPAN7 ASAP2 COL28A1 PTCHD1 SCG3 LONRF2 VSTM2L RAB39B GLI1 S100B NALCN TP53I11 MCF2L2 NGB CYP46A1 PHYHIPL MAP2K6 CRACD PMFBP1 MESP1 OMG MYOC ADIPOQ SULT4A1 FAM78B PPP4R4 AK5 ELAVL3 ECE2 UCHL1 PPM1E ATRNL1 GPSM1 MAPK8IP2 AKAIN1 ZWINT PAQR9 TMEM229B ST6GALNAC5 FAM222A TMEM255A CAPN6 MGST1 PHGDH AOC3 DNAJC6 GJA3 DYNLT5 CDH7 PSD CHDH NES DIPK2A ARHGEF26 CTXN1 PRKG2 FSTL5 CA13 NTRK2 ABCA7 ARPP21 CKAP2 ZNF608 CHGB TTC9B KCNA7 KCNMA1 ITIH3 FMN2 RGS22 MKI67 ADGRL3 STXBP4 MT-ND5 ATR ADAMTS16 FAM171B CCL18 COL11A2 ARMH4 PLCB1 PCDH15 ENTREP2 AGBL4 CFAP43 DQX1 SLC35G2 CETP PROK1 ABCA10 NINL MYL7 ADAMTS7 ST8SIA4 ENPP5 RBP4 PHOX2B PDYN ENPP2 GPD1 UNC80 BSN IGSF10 EML6 TMEM92 CDYL2 PLEKHB1 MDGA2 GRIK2 GABRB1 GPD2 PRDM1 PXDN ERICH3 SGK2 NID2 NRP2 C4orf50 RDH12 KIF3C CELSR2 KCNN2 SEZ6L NRSN1 RTN4R NTRK3 CRMP1 SYT17 GABRB3 LGI1 FASN GSG1L DOCK11 TSPAN8 RGS7 RWDD2A SMARCA1 ELAVL4 TBC1D8B RBP5 ADAMTS1 HEPACAM TRIM55 LEP TMEM132B NPPB FXYD3 MYBPHL MGAT3 NSG2 MAP6 PLA2G7 CCNA1 PPP3CA CACNG7 STMN4 LRRTM3 LRRTM1 B4GALT6 MLC1 SYT11 NTRK1 CASK SNCG CHRNB2 PLCE1 ANGPTL1 UNC13A GLT1D1 UNC5A CNIH2 GLDN PLCH2 LRRC4B CNTN3 GAL3ST3 FAM163A SNAP91 MEGF9 IL13RA2 PLEKHA6 TMEM59L CPLX1 SLC5A7 KLK6 LHFPL4 NRG1 PFKFB1 ILDR2 MYO16 PLCD4 TENT5C SPRED3 PI15 LRRC4C GPM6B KCNA6 DZANK1 APEX2 IGDCC3 ADCYAP1R1 TRARG1 CSMD2 CPXM2 PAPOLB UNC79 LRFN2 TMC5 MEGF10 DKK3 MAP2 AUTS2 TRPM8 ENO2 SLC7A10 PLPPR5 GJC3 C2orf80 PAM SLC7A1 GRIK3 LRRC8C CPQ STARD13 LIX1 KNDC1 MAPK10 CIDEA SEC14L2 CCDC154 EPHA6 ANPEP RTN1 BANK1 GARNL3 NOX5 FAIM2 ASPN POLN GPAM CPLX2 INSYN2B PKNOX1 PC ADCY8 APOA2 MTTP SYT4 ERMN ACAN TPBGL ZEB2 TINCR KIF18B CDO1 PCK1 VGF ABAT LDLR DSCAM DNAAF11 PMP2 KLHL32 IGSF1 CYP4X1 NRIP1 CADM3 UGT8 CNTFR GABRG2 SCN9A LAMA1 RNF128 CREG2 OLFML2B ST3GAL5 EPB41L4B GALNT5 ZNF536 KCNC2 SV2C ARHGAP40 NXPH2 FOXO6 RAB3C PHLDA1 KCNH8 KIF21A PGCKA1 CBLN4 TMOD2 SCG5 ST8SIA3 KLB GHSR KCNT2 MACROD2 GAP43 PPFIA2 NCOA7 SLC60A2 GPR183 DGAT2 TLCD3B USP44 NAPB RTN2 DDX25 BMP3 SHISA9 SLC2A13 DLG2 FSD1L KCNJ3 NEGR1 RPH3A PIRT XKR5 KCNQ3 MYLK4 HLA-DOB SLC10A4 BCAS1 SERPIND1 VSNL1 PLIN1 LAMB4 CUBN TSPAN11 PLPPR4 SPATS2L ACTG2 GDPD5 RUNDC3A OLFM3 ADAMTS14 MBP EVC2 ALDH8A1 COL11A1 MFSD6 GPC4 CPNE5 GNAO1 DLEU7 MAP1B NOS2 CDH19 CRTAC1 DPYSL3 PLAC8L1 TMEM200C LMTK1 PTPRZ1 PHEX FBLL1 ZFHX4 KLHL5 HDX NECAB1 TTYH1 L1CAM PTPRN TTLL7 TNC NR2E3 CES1 EHD3 TMT1B DPP4 CDHR1 DNAH5 VAT1L FAM131B TAGLN3 DMXL2 VIP FAP ZCCHC12 DLX1 GDAP1 PTGFR SBK2 IQGAP3 CNTN4 HOXA5 STEAP3 DHRS2 SIX1 HTR3A PLD5 CLSTN3 SLITRK5 FOXD2 AGL ZAR1 GALR1 CHRM1 MYBPH TMEM178B TNN E2F8 NKD1 FLRT3 MND1 SNX10 GDAP1L1 SLC9A7 OXER1 ATP8A2 BICD1 DTL HMX3 GNAI1 TM4SF4 COL19A1 CFAP74 NR2F1 SNCB CHRM4 CD24 GABBR2 GFAP ARHGAP28 C1QL1 NEFL PRKAR2B ADCY2 ASPA GAS2L3 HAS3 GPR61 ADAM22 CPNE9 C1orf54 LUZP2 FOSB SHOX2 FETUB CLIP3 RIMS4 SH3RF3 VIT ASIC2 ZWILCH RNF125 PAX6 MT-ND6 BAALC NPPA NRCAM GYG2 MAL2 ST6GAL2 CHAT LRRC55 REPS2 MANEAL CENPF DYNC1I1 FBXO2 NELL2 GPR153 CPXM1 ADAMTS20 FRAS1 ITGAV GNG2 NTM GPR173 ACHE IRF4 FITM2 CRYM CASKIN1 VCAN SH2D4A SLC6A15 RNF180 NPTXR ISLR2 CNTN1 SHISA6 NPY1R SST PTPRN2 SLC16A14 PADI2 KCNA5 SGCD TMEM163 RAG1 EGR2 EXOC1L CNTNAP2 SCN2A ADAM12 CADM2 LMO3 SLCO1A2 CELF3 ERC2 TAS2R1 CELF4 ADORA1 CLIP2 LVRN BCAN KIF5C PCDH10 PPP1R3C SLC7A14 ANKRD1 DPP6 CAMKV NWD2 DUSP10 BMERB1 TLDC2 SOX10 CNKSR2 MIPOL1 SLC38A4 PLEKHA7 PDZK1 EFR3B ACTL6B TSPAN18 PACSIN1 MYH10 TLX2 TF CGREF1 PLEKHH1 ATL1 PTPRF NCAN CCDC146 JAKMIP2 SORCS1 PNMA2 CHODL JPH4 CGA C14orf132 TRO IGF1 FBXL16 SEMA3C PODXL2 PPP2R2B CHL1 OTUD7A DHCR24 NEFM ATCAY EFCAB6 OLFM1 HCN1 MYO1B FOXD3 SLC25A35 ISL1 ADD2 HCN4 NOX1 CNTN5 CTNNA2 ATP2B2 ANGPT2 LCTL MBOAT2 AFF2 INSC TUBB3 DPYSL5 CTXN2 TMEM130 RPRML CD200 AVIL CEP85L PABPC3 ST8SIA1 ASCL1 COL3A1 CAMK1D LGALS12 ERBB3 ALPK2 AJAP1 SLC18A3 PCBP3 SQLE GNG4 PHYHIP THY1 MFAP3L RIMBP2 ELAVL2 ARC PRMT8 SLC9A1 EGR3 CCN5 SCN3B CHRDL1 MID1 IGFN1 LRRC3B DLGAP3 FLRT1 NPY5R GPRC5A TMC3 ANO3 ACACA TERB2 FFAR4 PRDM5 SLITRK6 TSHR KIF20A IRAK1BP1 SLIT3 TNR DLGAP1 NEFH KCNJ9 GFRA2 RAP1GAP CNTN2 PLS1 CLDN19 POU1F1 DCAF12L1 CER1 TENM2 SH3BGRL2 ACVR1C PSAT1 PTPRR RIMS2 KIRREL3 MESP2 NGFR GSTM1 SCD JPH3 EPHA4 ATP2B3 SYN2 MMP17 APLP1 SNCA DTX4 KCNJ5 FCN2 APBA2 STEAP2 STMN2 SYT1 TAT RESP18 DNM3 ABCD2 LINGO1 ZNF365 SEZ6L2 STXBP5L MEOX1 APBA1 PCSK1N EGR1 NAALADL2 PTK2B INA B3GAT1 IGSF11 DACH2 SAMHD1 NEK11 KCNC4 SLC22A3 LRRC66 CALY AFF3 CLSTN2 ZFHX2 RELN GRAP2 TAC1 SHC4 CHRNA3 HAL PLP1 ATP10B GPM6A P2RX6 CAMK2N2 ATP11C SEMA3D CDK14 GPC5 MAST1 NRXN1 HAMP SC5D HMGCS1 SLC4A10 ASPHD1 DACH1 GRIA2 GBP2 CELSR3 KIF5A CHRNA1 SLC6A11

Column: 13238_2020_740_MOESM3_ESM.xlsx-Kidney-Gene_Symbol
Caption: Supplementary material 3 (XLSX 1701 kb)
Genes (265): SLC60A1 IMPG1 TRIM9 FBN2 KIF4A CYP27B1 SLC6A3 COL6A3 MS4A18 HEPACAM FCRL6 PPM1J KIAA1755 KRT7 KRT14 MYO3A ERICH2 HLA-DOA ARL4C KRT3 PRPS2 ANO2 SHISAL2A FBLN5 OPCML FCAMR TRPV5 CLDN14 COL11A2 FBN3 ADGRG4 CYP1B1 CKM PLAC8 WDR38 TCHH GRP NEUROG1 FBLN7 GHRHR KCNK13 EGLN3 LRRTM4 HKDC1 FLT3 IGSF23 ADRB1 BRDT DKK4 SLCO1A2 COL3A1 GPRC6A SULF1 MCTP1 TMEM252 DDC MGP MAP2K6 CFTR SERPINA5 CD1E C16orf89 UPK1B KCNE4 CREB3L1 SLC38A4 RASL10A HGFAC PLEKHD1 ECRG4 MPV17L EYA2 KRTAP5-3 NMUR2 NDST3 FOXI2 CYP2S1 PRRX2 SPATA45 SMOC2 RASGRF1 BMP5 KISS1 FTHL17 KL RCAN1 RAB26 LRRC31 JSRP1 MREG TP53INP1 CALHM5 BRINP3 CCL19 DMRT2 CARMIL1 TRIM50 OTOGL TDRD9 GPR183 CRABP2 PI3 PHACTR3 IPCEF1 SIGLECL1 CD8A PLA2G4F PLD4 STOML3 ACSL6 CMPK2 IGFBPL1 CDH11 CILP ZSCAN31 SLC38A8 REN RHCG MEI1 TNS4 PXDNL IGFBP1 KCNMA1 ZNF683 NEFL PCDH19 VCAN LIPG KRT4 ADCY1 L1TD1 SLC19A3 ATP6V1G3 OXCT1 GBX2 GPR153 ATP12A PVALB SALL3 WSCD2 CDH15 TBX22 TMEM270 HSD11B1 PLPPR1 PPY SHISA3 SPMIP5 PDE3B CLUL1 SLC8A1 GDA BEAN1 ARG2 SRPX FGF7 TMPRSS15 TMEM52B HABP2 POSTN MDGA1 LILRA4 SLITRK6 FGF13 MT-ND6 CLDN20 DENND2A CXCL6 TAC1 REG3G ADAMTS15 DUSP15 CST3 KRT17 CALB1 SACK1F FCER1A ATP6V0D2 PLCZ1 METTL21C HAO1 SFRP4 SLC12A2 ITIH2 ZBTB16 STAB2 TPH1 TMEM196 RRAGD PDZRN4 EFR3B ESM1 GBP2 IVNS1ABP HAPLN1 MYO18B ERVFRD-1 TRPV6 PLD5 ZNF804A OGN RTP3 SULT1C2 KCNH1 F2RL2 CPQ CNR1 TMEM178A SPINK6 PTGER1 GDF10 GLDC OLFM4 CYP24A1 ZNF385D THBS2 CRABP1 L2HGDH ASIP PLCXD3 MMP13 GPR150 IL18RAP ZNF556 DAB1 CLNK KRT77 OXGR1 TMEM236 KCNQ1 NR1I3 NTS AQP8 LYPD1 PRDM1 ADAMTS2 CACNG4 STRIT1 ASNS PIGR ARHGAP15 CCDC80 BANK1 DPYSL5 TRPA1 SP5 COL21A1 HLA-DQB1 RELN TNFRSF8 GCM1 ANKRD1 AREG CCR2 ASPHD2 FAM170A FNDC1 SHOC1 CMTM7 TM4SF4 CR1L DHRS2 SUCNR1 PYCR1 COL1A1

Column: 13238_2020_740_MOESM3_ESM.xlsx-Kidney-Gene
Caption: Supplementary material 3 (XLSX 1701 kb)
Genes (258): KCNMA1 EFR3B IL18RAP PDE3B BRDT SLC8A1 PLEKHD1 FGF13 PHACTR3 PIGR AREG KCNK13 UPK1B SPINK6 PPM1J SULF1 ATP12A ATP6V1G3 GBP2 BMP5 POSTN PI3 CRABP2 TAC1 PRRX2 ACSL6 MT-ND6 CDH15 PRDM1 ITIH2 FTHL17 NR1I3 TMPRSS15 PLCXD3 RELN IMPG1 TRPV5 PTGER1 KRT4 HAPLN1 TMEM236 COL3A1 GPR150 GBX2 SLITRK6 CALHM5 STOML3 DPYSL5 TNS4 IGFBPL1 PVALB AQP8 THBS2 DUSP15 CPQ TP53INP1 KCNH1 FCER1A SLCO1A2 NTS COL21A1 CNTNAP4 PRPS2 FBN3 KIAA1755 CYP1B1 TMEM270 TMEM178A HKDC1 SHISAL2A CLUL1 COL11A2 OXCT1 HGFAC REG3G ZNF804A TCHH KISS1 KRT7 STAB2 FCRL6 SHISA3 SALL3 CILP OPCML TMEM52B GPRC6A CD1E BRINP3 BEAN1 HSD11B1 OTOGL IGSF23 SP5 DKK4 CYP24A1 SPMIP5 NEFL CST3 MS4A18 KRT77 KCNQ1 PLAC8 NEUROG1 CD8A JSRP1 HLA-DOA PLPPR1 ADCY1 GCM1 ASIP PCDH19 CYP27B1 CCDC80 GRP CR1L ASPHD2 DENND2A COL6A3 RTP3 TMEM252 FBN2 CDH11 LYPD1 CARMIL1 KL FBLN7 HEPACAM F2RL2 CLDN20 LRRTM4 TRIM9 CXCL6 CCR2 SRPX SLC19A3 TRPA1 LILRA4 RCAN1 ZNF385D MYO3A METTL21C VCAN NMUR2 MEI1 TDRD9 CRABP1 DDC CNR1 CREB3L1 ADGRG4 ATP6V0D2 IVNS1ABP TNFRSF8 FLT3 L1TD1 PXDNL SACK1F RASGRF1 PLA2G4F LRRC31 KRT17 PLD5 PLD4 OLFM4 PLCZ1 PPY MMP13 HAO1 CALB1 HABP2 SLC12A2 ADRB1 CFTR ANO2 SHOC1 ZNF683 ZSCAN31 ARHGAP15 TRPV6 CKM ARL4C MDGA1 WDR38 SULT1C2 KRT3 SLC38A4 FBLN5 C16orf89 TPH1 MCTP1 ARG2 TBX22 CCL19 KIF4A TMEM196 EGLN3 SMOC2 CLDN14 PYCR1 ESM1 FNDC1 FCAMR SERPINA5 RRAGD MAP2K6 COL1A1 GDF10 SPATA45 PDZRN4 DMRT2 SLC60A1 SLC38A8 DAB1 CMTM7 RAB26 REN GPR153 NDST3 MGP GLDC OGN RASL10A GDA L2HGDH SUCNR1 FOXI2 ZNF556 FAM170A OXGR1 CMPK2 EYA2 ZBTB16 FGF7 ADAMTS15 ECRG4 TM4SF4 ANKRD1 GPR183 DHRS2 SIGLECL1 BANK1 GHRHR IGFBP1 ERICH2 RHCG CLNK KCNE4 MYO18B KRT14 ADAMTS2 CYP2S1 MREG WSCD2 CACNG4 ERVFRD-1 SFRP4 SLC6A3

Column: 13238_2020_740_MOESM3_ESM.xlsx-Stomach-Gene_Symbol
Caption: Supplementary material 3 (XLSX 1701 kb)
Genes (375): PRSS36 TEP1 BAMBI B3GNT7 ERBB2 PLGRKT SLC6A12 MYH14 ASPHD2 CACFD1 VILL VASP MYBPC1 TLR3 ANXA2 LGALS4 MUC5B KRT7 PTPRR TOP6BL RHOC ADAMTSL5 CGREF1 SPAG4 PARP3 GCLC LFNG BICDL2 CNN1 PPP1R1B CSRP1 TMEM120A PLAAT2 S100A14 GKN2 ARHGEF16 TFF2 PADI2 AGR2 DISP1 SERPINB6 RPRM CBLC LGR6 SHH TMEM82 XDH RAB6B GSTM3 FHL2 KRT82 TNFSF10 SLC6A19 PDC EPS8L3 CLIC3 SCNN1G S100A3 ADAM15 BBOX1 TRPV4 PLA2G4F IL19 CCDC34 TSPAN1 OSBPL7 MUC1 GDPD3 HAGHL HOXC5 INAVA MPZL3 SRD5A1 HTATIP2 CYP4F12 PM20D1 NOS2 CGA GDPD2 KCNK2 SMIM22 P4HA2 KRT86 GALNT6 CLDN7 SNTG2 GNA14 CDH10 WFDC2 ECHDC2 SECTM1 SEMA4G SDCBP2 ARRDC2 SFXN5 STAB2 FAM3D PPIF SDC1 MMP28 STON2 SPINK1 LGALS3 AHSP CYP4F2 S100A13 SLC25A1 ALDOC TCL1A GSTA3 STAP2 MINAR1 HES6 DBP MYEOV ZSCAN31 LPCAT4 WDR53 PPY EPS8L1 BTBD16 KRT19 EFHD2 FAM177B SLC2A6 UROC1 C16orf89 SLC5A5 MAB21L4 IL18R1 EGLN3 MYO1A TMEM253 NIPAL1 GSTO1 SEC14L4 CCRL2 EDN2 CTSV PKP3 CFAP45 S100A6 HEPH ADTRP GPR15LG ADSS1 CCL17 ANO9 AADAC CYP3A5 RAB37 ARL4A CRACR2B OXLD1 RNF186 LGALS3BP NAPRT ANO10 IGSF9 TRPM5 UCMA MOGAT1 NR1H3 PRR15 MSMB SLC27A2 TCF23 PPP1R14D TM4SF5 PTGES S100P CCDC9B CAPN2 PLA2G2F CIMAP2 CLRN3 ISG20 PROM2 IGFBP4 C11orf97 MT1B B3GNT8 SLC6A9 SLC26A8 FDCSP SMIM5 APOBEC1 JPT1 CRB2 TSPAN15 CYP4F11 C2CD4C DKK4 NAPSA TRPM1 SDR16C5 TST NECAB2 CCK ZNF726 PPARD PLLP PXDNL DNAH2 FAM161B PLA2G10 GLIPR2 CDA CCBE1 KISS1R BMP3 ACTG2 NAA35 RNASET2 SLC17A7 SLC2A1 C2orf92 PIP MEP1A SCNN1B MISP SPTBN2 SERINC2 SLC16A1 ELFN2 RBP2 OSGIN1 GSDMB KRT75 BPHL SAMD13 SLC51A TM6SF2 SFTA2 SH3BGRL3 BTNL8 IGSF23 SLC67A1 DEGS2 PARP12 PEPD MT-ND6 HSD17B2 BPIFB1 CDHR2 NLRP7 SCNN1D TRIM60 PTGR1 MEI1 TFF1 EPHX1 TCN2 ARL4D AGR3 ALDH3A1 SLC13A2 IFNE GP2 DBNDD2 SACK1E PEX11G LCN2 HEPHL1 SLC35B1 SLC11A1 CEACAM20 FETUB CBX8 PLEKHG6 TRIM31 TXNDC17 HSD17B13 TTC22 PHOSPHO1 NECTIN4 CLPSL1 CYP2S1 ADAP1 PLPP2 JSRP1 MT3 PLAC8 LRRC66 ADCK1 DAPK2 SNTA1 GCKR TMEM79 EFCAB3 TERB2 CHRM1 NHERF4 ASPG PRR13 MYRFL KMT5C GPD1 LILRA4 RAPGEFL1 FNDC11 ST6GALNAC1 GCNT3 PCDH15 CYP2J2 GKN1 WDR38 SPATC1 CDH16 RAB38 PHYHIP MDK NLRP2 OASL RBM24 BACE2 PPP1R14A AIFM3 ATP2A3 MEP1B PLCD1 UNC5B SEMA3B PIR C17orf78 TLE6 TMEM150B ARSA TAX1BP3 KLK1 SAXO1 CCDC83 DGAT1 MKRN2OS DRC1 TMEM54 FGGY C1QTNF6 PLEKHD1 MT-ND5 ACER2 ACHE VAMP8 LAMC2 LRRN4 UCP2 CRACD NPAS1 ARHGEF10L PHGR1 MMP20 SCNN1A GIP FHAD1 SSTR5 CIMIP4 DRC12 CYP3A43 GBP2 STX4 NIT2 FUT3 KRT20 ESPN IYD SIRT6 SIRT7 SPTSSB TEX29 GRHPR NHLRC4 REEP6 UPK3B CHMP2A KLHL30

Column: 13238_2020_740_MOESM3_ESM.xlsx-Stomach-Gene
Caption: Supplementary material 3 (XLSX 1701 kb)
Genes (374): TEP1 ARHGEF10L ASPHD2 EFHD2 FUT3 S100P TFF2 TM4SF5 STAP2 MAB21L4 ATP2A3 PEX11G VILL HEPHL1 APOBEC1 PLA2G4F PKP3 CIMIP4 CRB2 BICDL2 EDN2 AGR3 CYP4F11 NECAB2 PLA2G2F MEI1 HES6 PLAC8 CLPSL1 NIPAL1 GPR15LG BBOX1 AHSP JSRP1 PADI2 RBP2 ARL4A MPZL3 GPD1 WDR53 TST SIRT6 SAXO1 PPIF S100A6 ANXA2 SPINK1 CBX8 CDHR2 DEGS2 MYH14 NLRP7 TCN2 HOXC5 C17orf78 REEP6 OSBPL7 CCDC9B KLK1 MUC17 IL18R1 LGR6 DKK4 NAPRT GCNT3 TMEM150B WDR38 SSTR5 KRT75 CHMP2A HSD17B13 SCNN1A CNN1 OASL STON2 ACER2 ADAM15 CYP2S1 PRR13 SDC1 CLIC3 SECTM1 C2orf92 FHL2 GP2 SCNN1D CEACAM20 NAA35 SLC2A6 CES1 CYP3A5 KLHL30 PARP12 TERB2 SNTA1 NLRP2 TPRN NIT2 SLC6A12 TSPAN15 GALNT6 FXYD3 RNF186 GKN1 SLC6A19 CCBE1 PPP1R14A STX4 DBP GCLC KMT5C SLC25A1 VAMP8 PLCD1 SIRT7 TCL1A TCF23 GSTO1 B3GNT8 SLC67A1 HAGHL CDA DBNDD2 HTATIP2 TTC22 P4HA2 IFNE SHH SFTA2 GSTM3 MYO1A FNDC11 NR1H3 IGSF9 MINAR1 NECTIN4 NAPSA IL19 RAPGEFL1 PTPRR TXNDC17 PLEKHG6 PLGRKT EPHX1 GDPD3 BPHL MISP SPTBN2 FHAD1 CACFD1 ALDOC LILRA4 SCNN1B CHRM1 ADCK1 SLC51A CBLC PARP3 CLRN3 ANO9 DGAT1 CCRL2 PLAAT2 PRR15 DRC12 TRPM1 SLC35B1 CRACR2B CYP3A43 SLC26A8 IYD C2CD4C MT-ND5 C19orf33 PRSS36 CGREF1 UCP2 MMP28 XDH TRIM60 BTNL8 PLA2G10 SLC2A1 ISG20 TEX29 CYP4F2 PPP1R1B NHERF4 ZSCAN31 TLR3 PTGR1 CYP2J2 SLC6A9 CRACD SH3BGRL3 LGALS4 HSD17B2 CAPN2 TFF1 MKRN2OS C1QTNF6 OXLD1 S100A3 PCDH15 CGA PIP SPTSSB PEPD RALGDS PHOSPHO1 LGALS3BP GNA14 EPS8L1 TMEM253 TMEM54 CCDC34 SERINC2 SLC27A2 LRRN4 SMIM5 JPT1 CCL17 TM6SF2 SPAG4 ERBB2 TMEM82 RNASET2 PTGES MMP20 PXDNL ST6GALNAC1 EFCAB3 ANO10 SLC17A7 IGFBP4 BMP3 CCDC83 CIMAP2 SAMD13 ADSS1 GRHPR ADAP1 LFNG FDCSP CSRP1 PIR BPIFB1 RPRM SEC14L4 S100A13 RAB6B SEMA4G FAM161B TAX1BP3 C16orf89 PLEKHD1 UCMA SLC11A1 LGALS3 SEMA3B GDPD2 AIFM3 DISP1 ARSA GCKR UROC1 ARL4D PM20D1 PROM2 RBM24 SFXN5 MSMB VASP MYEOV GIP MDK SDCBP2 SLC13A2 B3GNT7 RHOA BTBD16 SCNN1G BACE2 GSTA5 MT-ND6 TNFSF10 AGR2 SLC5A5 ACHE LAMC2 RAB37 PLLP NHLRC4 INAVA CYP4F12 ALDH3A1 PDC LCN2 HEPH GKN2 UNC5B MEP1B PHYHIP CDH10 DRC1 MUC1 TMEM79 TLE6 CLDN7 RAB38 PPY CFAP45 SLC16A1 MUC5B MOGAT1 NOS2 POLD4 C11orf97 ESPN KRT20 NPAS1 AADAC ARRDC2 WFDC2 TSPAN1 LRRC66 KRT86 MYBPC1 CDH16 OSGIN1 SNTG2 TOP6BL BAMBI IGSF23 S100A14 AMN ADAMTSL5 FAM177B SACK1E KRT82 FAM3D CCK SERPINB6 ASPG MEP1A FGGY PRR4 ACTG2 DAPK2 ARHGEF16 ECHDC2 TRPM5 GSDMB ADISSP MICAL2 STAB2 GLIPR2 KRT7 PPARD ADTRP EGLN3 GBP2 TMEM120A EBP ELFN2 KCNK2 SMIM22 KRT19 MYRFL SDR16C5 SRD5A1 EPS8L3 FETUB TRIM31

Column: 13238_2020_740_MOESM3_ESM.xlsx-Spleen-Gene_Symbol
Caption: Supplementary material 3 (XLSX 1701 kb)
Genes (239): CPQ PDZRN4 ATRNL1 SULT4A1 EVC2 TDRD9 PTCRA MMP3 LRRC31 SMIM10 ATP8A2 TRIM10 INSYN2B GBP2 CRACDL ANO2 WNT2 PXDN TRIM31 LRRC17 CLDN10 KRT7 COL8A1 NPTX1 HAS3 KRT36 AMBN DNTT CLDN19 MAGEE2 SLC7A3 TCL1B RAB3IL1 STXBP6 SLC16A9 RALYL MPPED2 GABRG3 NSG2 PLAAT1 CST11 CHGA ADAMTSL3 TRIM72 COX4I2 ARPP21 GFAP EPCIP GADD45G FHOD3 MEDAG SPESP1 C3orf80 EGFL6 CCL23 TSPAN8 HS6ST2 LRRC15 TMEM130 FGF14 MMP1 MYL4 LZTS1 UROC1 CTNND2 FKBP6 PKLR SLC10A4 SLC16A11 CST5 FZD10 DDIT4L CLEC4C WIF1 SCIMP HLA-DQB1 SLC9C1 ADGRG7 BCAN DIPK1C PMP2 LRFN2 ASB9 INSM1 CD300LD TNC RHAG LGR6 SLC45A2 ARHGAP28 ZNF385B TRABD2B MYH6 CCNP KHDRBS2 MMP7 CHSY3 AMPH SDSL PIP5K1B SLC22A16 ANK1 DYRK3 RGS5 IGDCC3 DSG3 EEF1A2 TENM4 WNT5A SLC6A12 CECR2 ESRRB TMEM37 SLC44A5 ACSM5 NCCRP1 WNT7B BCAS1 ACE AJAP1 EPHB1 SLC16A10 MYRFL DSC3 ATP1B1 CACNG4 ERBB4 DRAXIN DMRTB1 RGS22 MT-ATP6 DYNC1I1 SCARA5 SNCB SIGLECL1 ADARB1 KCNMA1 RXFP3 CHRNB4 TACR2 TERB2 CCK PRKAG3 PTPRD RGS1 CCDC141 MT-ND5 SLC8A1 RAB20 ZNF556 SPSB4 MT-ATP8 LRRTM4 TMEM63C CARNS1 ANKRD22 BOK STC1 TMEM215 ANO10 CDH15 HAS1 TCL1A CAV3 KCNH1 CADM2 GALNT5 MAP1A RASSF6 LRRC2 TAFA4 TDRD1 SMKR1 GRM4 SEMA3C ZSCAN31 ME1 KCNH6 ACTN2 EFNA5 CELF4 NKAIN1 SELENBP1 TOX3 COL24A1 EYA2 COLEC10 HS6ST3 ANGPTL7 LYPD6 LILRA4 RAB3C CD300LB SST CRHR1 CYTL1 SEZ6L2 ZNF683 CSTL1 GDF7 CFAP74 PCDH9 PTHLH TUSC3 TMT1B SLC35F3 MT-ND4L EML6 GSTM1 ACTG2 APOLD1 B3GAT1 SERPINE2 SGCD FCRL6 AADAC NPTX2 GREB1 ENAM APLNR PLA1A GPC4 IGSF23 NDNF SAG KIT DPF1 TDRD5 DDO DCBLD1 CD300C MT-ND6 CA1 HEMGN TMEM108 C10orf90 AMZ1 ARHGEF26 STK32B

Column: 13238_2020_740_MOESM3_ESM.xlsx-Spleen-Gene
Caption: Supplementary material 3 (XLSX 1701 kb)
Genes (236): RXFP3 TUSC3 BCAN CPQ SLC8A1 CHRNB4 EEF1A2 SLC10A4 FGF14 GFAP AMPH HEMGN CCL23 CD300C SLC6A12 SLC22A16 RHAG MT-ATP6 CDH15 CLDN19 DDIT4L SLC44A5 CA1 MMP1 SEZ6L2 ADGRG7 CFAP74 HS6ST3 ERBB4 EGFL6 TACR2 SLC7A3 LRRC31 ZNF385B TMEM130 PTHLH CHSY3 ACTN2 TMEM63C RAB3IL1 CRACDL STXBP6 MMP7 ESRRB NCCRP1 KIT DNTT EVC2 INSYN2B PIP5K1B TMEM37 APLNR AMBN LRRC15 LRRC2 C10orf90 PCDH9 SLC9C1 RAB3C CECR2 LRFN2 HS6ST2 PLAAT1 BOK RASSF6 DDO DYRK3 CADM2 SMIM10 KCNH1 SLC16A11 STK32B MYH6 DSG3 DIPK1C PTCRA CST11 RGS22 SDSL DYNC1I1 AMZ1 WNT5A CCDC141 EML6 SLC16A10 FCN2 PRKAG3 NSG2 SELENBP1 SLC45A2 DMRTB1 NKAIN1 ACTG2 RGS5 ARHGEF26 KRT7 BCAS1 SGCD MT-ND6 MT-ATP8 NCS1 MYL4 MAP1A HAS3 IGSF23 COX4I2 TOX3 FHOD3 RGS1 WNT7B NDNF MYRFL SLC35F3 TRIM10 DCBLD1 ATRNL1 PKLR CARNS1 WNT2 SERPINE2 EYA2 MAGEE2 CSTL1 GRM4 MEDAG SAG CLEC4C DSC3 AADAC ANK1 CCNP GREB1 ADARB1 PXDN HAS1 CHGA LZTS1 MT-ND4L ZNF556 DRAXIN ANO2 CTNND2 RAB20 UROC1 C3orf80 ZNF683 AJAP1 NPTX2 LRRC17 LGR6 DPF1 ACSM5 CACNG4 ANKRD22 EFNA5 SEMA3C KCNMA1 SCARA5 ANGPTL7 TERB2 CELF4 APOLD1 TSPAN8 PLA1A RALYL CYTL1 ARPP21 GBP2 MT-ND5 FKBP6 COL24A1 GPC4 PDZRN4 TMEM108 B3GAT1 GALNT5 NPTX1 SCIMP ATP8A2 SST TMEM215 ZSCAN31 LILRA4 TAFA4 GABRG3 TNC PMP2 CLDN10 KHDRBS2 MMP3 TDRD9 EPHB1 INSM1 CAV3 CCK LYPD6 ANO10 TRIM72 SPESP1 IGDCC3 SULT4A1 ME1 SNCB KRT36 TDRD1 TRIM31 SLC16A9 TRABD2B PTPRD GSTM1 TDRD5 KCNH6 COLEC10 FOXD1 STC1 FZD10 SIGLECL1 SPSB4 EPCIP LRRTM4 CD300LD ENAM ATP1B1 GDF7 TCL1A TCL1B COL8A1 FCRL6 SMKR1 ASB9 ARHGAP28 TENM4 TMT1B CD300LB MPPED2 WIF1
